Paper: PMC5725737
Source: Rummagene, which extracts columns of genes from supplementary tables. Genes are given as human symbols even where the study used another organism, and not in the table's order.

Column: IJC-142-297-s013.xlsx-DTC_mna_vs_TUM_mna-DTC_MYCN-high_vs_TU_MYCN-high
Caption: Supporting Information Table 9  Click here for additional data file
Genes (266): A2M, ABCA9, ABCC9, ABI3BP, ACAN, ACKR3, ACTA2, ADAM12, ADCY4, ADGRE5, ADGRF5, ADGRL4, AFAP1L2, AHSP, AMER1, AMIGO2, ANGPT2, ANKRD44, ANO1, APLNR, APOBEC3A, AQP1, AQP9, ARHGEF15, ARL4A, ASTL, BCAM, BCL2A1, BCL6B, BGN, BTNL9, C11orf21, C16orf54, C19orf38, C1R, C1S, C3, CA1, CAV1, CAV2, CAVIN1, CAVIN3, CCL21, CCN1, CCN2, CD300E, CD34, CD6, CDH19, CDH5, CFH, CFI, CIART, CLDN5, CLEC11A, CLEC14A, CLEC7A, COL15A1, COL18A1, COL27A1, COL3A1, COL4A1, COL5A1, COL5A3, COL6A3, COL8A1, CRIM1, CRLF1, CRYAB, CSPG4, CSRNP1, CXCL8, CYBRD1, CYTIP, DCN, DDX47, DIPK2B, DOCK6, DUSP2, ECM1, EDNRA, EDNRB, EGFL7, EHD2, ELANE, ENG, EPHA2, EREG, ERG, ERMN, ESAM, ESM1, EVA1B, FBLN5, FCAR, FCN1, FGR, FLT1, FLT4, FMNL1, FN1, FPR2, FSTL3, FZD4, G0S2, GBP5, GGT5, GJA1, GJA4, GNG11, GPR132, GPR4, GRAP2, HBD, HSH2D, HSPG2, HTRA1, HTRA3, IGFBP3, IGFBP4, IGFBP7, IKZF1, IL18RAP, IL1B, IL1RN, IL33, INHBB, ITGAM, ITGAX, ITGB4, ITGB7, ITIH5, JCHAIN, KANK3, KCNA3, KDR, KIAA1217, KIF1B, KIF5C, KIRREL1, KLF4, KLHL11, LAMB2, LCP1, LILRA1, LILRA2, LILRA5, LILRA6, LIMS2, LINGO3, LOX, LOXL2, LRATD1, LRRC32, LTBP2, LUM, LYZ, MECOM, MEFV, MFGE8, MGP, MMRN1, MMRN2, MPO, MTLN, MUC6, MYO1G, NDUFV2, NID1, NLRP12, NLRP2, NNMT, NOTCH3, NOTCH4, NPAS4, OLFML2A, OLFML2B, P2RX1, PADI4, PAPLN, PARP15, PAX5, PCDH12, PDGFD, PEAK3, PHLDB2, PIK3R5, PLEKHA4, PLP1, PLS3, PLSCR4, PLVAP, POMK, POSTN, PPBP, PPM1E, PRRX1, PRSS23, PRTN3, PSTPIP1, PTGDS, PTPRC, PTPRJ, PTPRZ1, RASIP1, RCAN3, REL, RFTN2, RHOJ, ROBO4, RSPO1, RUNX3, S100A12, S100A16, S100A8, S100A9, SERPINA1, SERPINB2, SERPINE1, SERPINH1, SFRP4, SLC11A1, SLC4A1, SOD3, SOX10, SOX18, SPARC, SPARCL1, SPN, SPRY1, STARD13, STX11, SULF1, SYDE1, TAGAP, TAGLN, TBC1D10C, TCIM, TFPI, TGFB3, TGM2, THBS2, TIE1, TINAGL1, TM4SF1, TMC8, TMPPE, TNS2, TREM1, TSPAN32, TUBA4A, TWIST1, UACA, VAV1, VWA1, VWF, WDFY4, WWTR1, YAP1, ZAP70, ZAR1, ZBED6, ZC3H12D, ZCCHC24, ZNF460, ZNF483

Column: IJC-142-297-s013.xlsx-DTC_mna_vs_TUM_mna-Unnamed_1
Caption: Supporting Information Table 9  Click here for additional data file
Genes (282): A2M, ABCA9, ABCC9, ABI3BP, ACAN, ACKR3, ACTA2, ADAM12, ADCY4, ADGRF5, ADGRL4, AFAP1L2, AHSP, AMER1, AMIGO2, ANGPT2, ANKRD44, ANO1, APLNR, APOBEC3A, AQP1, AQP9, ARHGEF15, ARL4A, ASTL, BCAM, BCL2A1, BCL6B, BGN, BTNL9, C11orf21, C16orf54, C19orf38, C1R, C1S, C3, CA1, CAV1, CAV2, CAVIN1, CAVIN3, CCL21, CCN1, CCN2, CD300E, CD34, CD6, CDH19, CDH5, CFH, CFI, CIART, CLDN5, CLEC11A, CLEC14A, CLEC7A, COL15A1, COL18A1, COL27A1, COL3A1, COL4A1, COL5A1, COL5A3, COL6A3, COL8A1, CRIM1, CRLF1, CRYAB, CSPG4, CSRNP1, CXCL8, CYBRD1, CYTIP, DCN, DDX47, DIPK2B, DOCK6, DUSP2, ECM1, EDNRA, EDNRB, EGFL7, EHD2, ELANE, ENG, EPHA2, EREG, ERG, ERMN, ESAM, ESM1, EVA1B, FBLN5, FCAR, FCN1, FGR, FLT1, FLT4, FMNL1, FN1, FPR2, FSTL3, FZD4, G0S2, GBP5, GGT5, GJA1, GJA4, GNG11, GPR132, GPR4, GRAP2, HBD, HSH2D, HSPG2, HTRA1, HTRA3, IGFBP3, IGFBP4, IGFBP7, IKZF1, IL18RAP, IL1B, IL1RN, IL33, INHBB, ITGAM, ITGAX, ITGB4, ITGB7, ITIH5, JCHAIN, KANK3, KCNA3, KDR, KIAA1217, KIF1B, KIF5C, KIRREL1, KLF4, KLHL11, LAMB2, LCOR, LCP1, LILRA1, LILRA2, LILRA3, LILRA5, LILRA6, LIMS2, LINGO3, LOX, LOXL2, LRATD1, LRRC32, LTBP2, LUM, LYZ, MACF1, MECOM, MEFV, MFGE8, MGP, MMRN1, MMRN2, MPO, MT-ATP6, MT-ATP8, MT-CO1, MT-CO2, MT-CO3, MT-CYB, MT-ND1, MT-ND2, MT-ND3, MT-ND4, MT-ND4L, MT-ND5, MT-ND6, MTLN, MUC6, MYO1G, NDUFV2, NID1, NLRP12, NLRP2, NNMT, NOTCH3, NOTCH4, NPAS4, OLFML2A, OLFML2B, P2RX1, PADI4, PAPLN, PARP15, PAX5, PCDH12, PDGFD, PEAK3, PHLDB2, PIK3R5, PLEKHA4, PLP1, PLS3, PLSCR4, PLVAP, POMK, POSTN, PPBP, PPM1E, PRRX1, PRSS23, PRTN3, PSTPIP1, PTGDS, PTPRC, PTPRJ, PTPRZ1, RASIP1, RASSF5, RCAN3, REL, RFTN2, RHOJ, ROBO4, RSPO1, RUNX3, S100A12, S100A16, S100A8, S100A9, SERPINA1, SERPINB2, SERPINE1, SERPINH1, SFRP4, SLC11A1, SLC4A1, SOD3, SOX10, SOX18, SPARC, SPARCL1, SPN, SPRY1, STARD13, STX11, SULF1, SYDE1, TAGAP, TAGLN, TBC1D10C, TCIM, TFPI, TGFB3, TGM2, THBS2, TIE1, TINAGL1, TM4SF1, TMC8, TMPPE, TNS2, TREM1, TSPAN32, TUBA4A, TWIST1, UACA, VAV1, VWA1, VWF, WDFY4, WWTR1, YAP1, ZAP70, ZAR1, ZBED6, ZC3H12D, ZCCHC24, ZNF460, ZNF483

Column: IJC-142-297-s013.xlsx-DTC_nomna_vs_TUM_nomna-ids
Caption: Supporting Information Table 9  Click here for additional data file
Genes (166): A2M, ABCA9, ABI3BP, ACTA2, ADAM12, ADCY4, ADGRF5, ADGRL4, AFAP1L2, AHSP, AMIGO2, ANO1, APLNR, APOBEC3A, AQP1, AQP9, ARL4A, ASTL, BCAM, BCL2A1, BCL6B, BGN, BTNL9, C19orf38, C1R, C1S, C3, CA1, CAV1, CAVIN1, CAVIN3, CCL21, CCN1, CD300E, CD34, CDH19, CDH5, CFI, CIART, CLEC14A, COL15A1, COL18A1, COL27A1, COL3A1, COL4A1, COL6A3, COL8A1, CRIM1, CRYAB, CSPG4, CSRNP1, CXCL8, CYBRD1, DCN, DDX47, DIPK2B, DUSP2, ECM1, EDNRA, EDNRB, EGFL7, EHD2, ELANE, ENG, EPHA2, EREG, ERG, FBLN5, FCAR, FCN1, FGR, FLT1, FLT4, FPR2, FSTL3, FZD4, G0S2, GGT5, GJA4, HBD, HSH2D, HSPG2, HTRA1, IGFBP3, IGFBP4, IGFBP7, IL1B, IL1RN, IL33, ITGB4, ITIH5, KANK3, KIAA1217, KIRREL1, KLF4, LAMB2, LILRA5, LILRA6, LIMS2, LINGO3, LOX, LOXL2, LTBP2, MECOM, MEFV, MFGE8, MGP, MMRN2, MPO, NDUFV2, NLRP12, NOTCH3, NOTCH4, NPAS4, OLFML2A, OLFML2B, PADI4, PAPLN, PAX5, PDGFD, PEAK3, PHLDB2, PLEKHA4, PLP1, PLS3, PLSCR4, PLVAP, POSTN, PPBP, PRRX1, PRSS23, PRTN3, PTGDS, PTPRZ1, REL, RFTN2, RHOJ, ROBO4, S100A12, S100A8, S100A9, SFRP4, SLC4A1, SOD3, SOX10, SOX18, SPARCL1, STARD13, SULF1, SYDE1, TAGLN, TGM2, THBS2, TIE1, TINAGL1, TNS2, TREM1, TWIST1, UACA, VWA1, VWF, WWTR1, YAP1, ZBED6, ZCCHC24, ZNF460

Column: IJC-142-297-s013.xlsx-DTC_nomna_vs_TUM_nomna-Gene
Caption: Supporting Information Table 9  Click here for additional data file
Genes (168): A2M, ABCA9, ABI3BP, ACTA2, ADAM12, ADCY4, ADGRF5, ADGRL4, AFAP1L2, AHSP, AMIGO2, ANO1, APLNR, APOBEC3A, AQP1, AQP9, ARL4A, ASTL, BCAM, BCL2A1, BCL6B, BGN, BTNL9, C19orf38, C1R, C1S, C3, CA1, CAV1, CAVIN1, CAVIN3, CCL21, CCN1, CD300E, CD34, CDH19, CDH5, CFI, CIART, CLEC14A, COL15A1, COL18A1, COL27A1, COL3A1, COL4A1, COL6A3, COL8A1, CRIM1, CRYAB, CSPG4, CSRNP1, CXCL8, CYBRD1, DCN, DDX47, DIPK2B, DUSP2, ECM1, EDNRA, EDNRB, EGFL7, EHD2, ELANE, ENG, EPHA2, EREG, ERG, FBLN5, FCAR, FCN1, FGR, FLT1, FLT4, FPR2, FSTL3, FZD4, G0S2, GGT5, GJA4, HBD, HSH2D, HSPG2, HTRA1, IGFBP3, IGFBP4, IGFBP7, IL1B, IL1RN, IL33, ITGB4, ITIH5, KANK3, KIAA1217, KIRREL1, KLF4, LAMB2, LCOR, LILRA3, LILRA5, LILRA6, LIMS2, LINGO3, LOX, LOXL2, LTBP2, MECOM, MEFV, MFGE8, MGP, MMRN2, MPO, NDUFV2, NLRP12, NOTCH3, NOTCH4, NPAS4, OLFML2A, OLFML2B, PADI4, PAPLN, PAX5, PDGFD, PEAK3, PHLDB2, PLEKHA4, PLP1, PLS3, PLSCR4, PLVAP, POSTN, PPBP, PRRX1, PRSS23, PRTN3, PTGDS, PTPRZ1, REL, RFTN2, RHOJ, ROBO4, S100A12, S100A8, S100A9, SFRP4, SLC4A1, SOD3, SOX10, SOX18, SPARCL1, STARD13, SULF1, SYDE1, TAGLN, TGM2, THBS2, TIE1, TINAGL1, TNS2, TREM1, TWIST1, UACA, VWA1, VWF, WWTR1, YAP1, ZBED6, ZCCHC24, ZNF460

Column: IJC-142-297-s009.xlsx-Sheet1-Ensembl
Caption: Supporting Information Table 5  Click here for additional data file
Genes (85): ACKR1, ADAMTS16, ADGRA3, AHCY, ALDH18A1, ALPK3, ANKRD13B, ATIC, BZW2, C1QL1, CBS, CDH4, CMSS1, CPNE7, CRABP1, CUX2, CYB561, DCTPP1, DDX1, DDX10, DNAJC5G, DRC11, EBPL, ECEL1, EPHA7, FAM222A, FEZ1, FILIP1, FMNL2, GLDC, HID1, HOXD10, HPCAL4, HRH3, HSPA4L, HSPD1, IL7, IMPDH2, KCNN2, KRT19, LAPTM4B, LDHB, LMO3, LRATD1, LRRC10B, MTHFD2, MUC15, MYCN, NBAS, NKAIN4, NPM1, NPW, NR2F1, OSBPL1A, PAICS, PDZRN3, PHGDH, PPA1, PRSS12, PTPRH, PUS7, PYCR1, RADX, RAI14, RELN, RHOBTB3, SCRT2, SEMA3D, SEPTIN4, SHISA9, SLC18A2, SLC30A3, SLC35F1, SLC7A2, SLCO5A1, ST6GAL2, SUSD5, SYT7, TMEM97, TRAP1, TRIM54, TTLL12, UGDH, VIP, VWA5B1

Column: IJC-142-297-s009.xlsx-Sheet1-Gene
Caption: Supporting Information Table 5  Click here for additional data file
Genes (86): ACKR1, ADAMTS16, ADGRA3, AHCY, ALDH18A1, ALPK3, ANKRD13B, ATIC, BOP1, BZW2, C1QL1, CBS, CDH4, CMSS1, CPNE7, CRABP1, CUX2, CYB561, DCTPP1, DDX1, DDX10, DNAJC5G, DRC11, EBPL, ECEL1, EPHA7, FAM222A, FEZ1, FILIP1, FMNL2, GLDC, HID1, HOXD10, HPCAL4, HRH3, HSPA4L, HSPD1, IL7, IMPDH2, KCNN2, KRT19, LAPTM4B, LDHB, LMO3, LRATD1, LRRC10B, MTHFD2, MUC15, MYCN, NBAS, NKAIN4, NPM1, NPW, NR2F1, OSBPL1A, PAICS, PDZRN3, PHGDH, PPA1, PRSS12, PTPRH, PUS7, PYCR1, RADX, RAI14, RELN, RHOBTB3, SCRT2, SEMA3D, SEPTIN4, SHISA9, SLC18A2, SLC30A3, SLC35F1, SLC7A2, SLCO5A1, ST6GAL2, SUSD5, SYT7, TMEM97, TRAP1, TRIM54, TTLL12, UGDH, VIP, VWA5B1

Column: IJC-142-297-s011.xlsx-Sheet1-Ensembl
Caption: Supporting Information Table 7  Click here for additional data file
Genes (204): A2M, A4GALT, ABCA6, ABCA9, ABCC9, ABCG2, ABI3BP, ACOX2, ACTA2, ACVRL1, ADAM33, ADAMTS14, ADCY4, ADGRF5, ADGRL4, AGT, ANGPT2, ANO1, AQP1, ARHGEF15, ART4, ASPN, BCL6B, BGN, BLK, BTNL9, C1R, C1S, C1orf54, CALHM5, CAV1, CAV2, CAVIN3, CCL21, CCN4, CD34, CDC42EP5, CDC50B, CDH5, CFAP184, CFH, CFI, CILP, CKM, CLEC14A, CLEC1A, CLEC3B, COL15A1, COL1A1, COL1A2, COL3A1, COL4A1, COL5A1, COL6A3, COL8A1, CPXM2, CR1, CSPG4, CTTNBP2, DCN, DIPK2B, DNAJB1, EBF2, ECM2, ECSCR, EDNRB, EFEMP1, EGFL7, EGR4, EHD2, EMCN, EPHA3, EPHB4, ERG, ERVW-1, ESAM, ETV4, F2RL1, FAM107A, FAM209A, FBLN5, FCAR, FCN3, FLT1, FOLH1, FOXS1, GALNT15, GBP3, GGT5, GJA4, GJB6, GPX8, HEPH, HEY2, HOXB5, HOXB7, HSPA6, HSPG2, ID2, IDO1, IGFBP7, IL17C, IL33, ITGA11, ITIH5, ITPKA, JCAD, KCNA3, KCNG3, KDR, KIAA1755, LAMA4, LIMS2, LOXL2, LTBP2, LUM, LYVE1, MCCD1, MDFI, MECOM, MEOX1, MGP, MMRN1, MMRN2, MNDA, MPZL2, MSRB3, MTLN, MXRA5, NDUFV2, NLRP2, NOTCH3, NPAS4, NUPR1, OLFML1, OLFML2A, OLFML2B, PCDH12, PDE1A, PDGFD, PDPN, PEAK3, PGM5, PLAT, PLBD1, PLCXD2, PLD1, PLS3, PLVAP, PLXDC1, PODN, POMK, POSTN, PPIC, PRELP, PREX2, PRND, PRRX1, PRSS23, RAPGEF3, RASL12, RBPMS, RFTN2, RHOJ, RNASE1, ROBO4, S100A16, SERPINB2, SHE, SHROOM4, SLC16A11, SLCO2A1, SMAD6, SOX17, SOX18, SPARC, SPARCL1, SPRED3, SYDE1, TAGLN, TCIM, TDO2, TEAD2, TFF3, TGFB3, TGM2, TIE1, TINAGL1, TM4SF18, TMEM204, TMPPE, TNFRSF4, TNS2, TP63, TRPC6, UACA, USHBP1, VWA1, VWF, WWTR1, YAP1, ZAR1, ZBED6, ZNF460

Column: IJC-142-297-s011.xlsx-Sheet1-Gene
Caption: Supporting Information Table 7  Click here for additional data file
Genes (208): A2M, A4GALT, ABCA6, ABCA9, ABCC9, ABCG2, ABI3BP, ACOX2, ACTA2, ACVRL1, ADAM33, ADAMTS14, ADCY4, ADGRF5, ADGRL4, AGT, ANGPT2, ANO1, AQP1, ARHGAP42, ARHGEF15, ART4, ASPN, BCL6B, BGN, BLK, BTNL9, C1R, C1S, C1orf54, CALHM5, CAV1, CAV2, CAVIN3, CCL21, CCN4, CD34, CDC42EP5, CDC50B, CDH5, CFAP184, CFH, CFI, CILP, CKM, CLEC14A, CLEC1A, CLEC3B, COL15A1, COL1A1, COL1A2, COL3A1, COL4A1, COL5A1, COL6A3, COL8A1, CPXM2, CR1, CSPG4, CTTNBP2, DCN, DIPK2B, DNAJB1, DRC11L, EBF2, ECM2, ECSCR, EDNRB, EFEMP1, EGFL7, EGR4, EHD2, EMCN, EPHA3, EPHB4, ERG, ERVW-1, ESAM, ETV4, F2RL1, FAM107A, FAM209A, FBLN5, FCAR, FCN3, FLT1, FOLH1, FOXS1, GALNT15, GBP3, GGT5, GJA4, GJA5, GJB6, GPX8, HEPH, HEY2, HOXB5, HOXB7, HSPA6, HSPG2, ID2, IDO1, IGFBP7, IL17C, IL33, ITGA11, ITIH5, ITPKA, JCAD, KCNA3, KCNG3, KDR, KIAA1755, LAMA4, LCOR, LIMS2, LOXL2, LTBP2, LUM, LYVE1, MCCD1, MDFI, MECOM, MEOX1, MGP, MMRN1, MMRN2, MNDA, MPZL2, MSRB3, MTLN, MXRA5, NDUFV2, NLRP2, NOTCH3, NPAS4, NUPR1, OLFML1, OLFML2A, OLFML2B, PCDH12, PDE1A, PDGFD, PDPN, PEAK3, PGM5, PLAT, PLBD1, PLCXD2, PLD1, PLS3, PLVAP, PLXDC1, PODN, POMK, POSTN, PPIC, PRELP, PREX2, PRND, PRRX1, PRSS23, RAPGEF3, RASL12, RBPMS, RFTN2, RHOJ, RNASE1, ROBO4, S100A16, SERPINB2, SHE, SHROOM4, SLC16A11, SLCO2A1, SMAD6, SOX17, SOX18, SPARC, SPARCL1, SPRED3, SYDE1, TAGLN, TCIM, TDO2, TEAD2, TFF3, TGFB3, TGM2, TIE1, TINAGL1, TM4SF18, TMEM204, TMPPE, TNFRSF4, TNS2, TP63, TRPC6, UACA, USHBP1, VWA1, VWF, WWTR1, YAP1, ZAR1, ZBED6, ZNF460

Column: IJC-142-297-s010.xlsx-Sheet1-Ensembl
Caption: Supporting Information Table 6  Click here for additional data file
Genes (224): ACTL6B, ADCY1, ADCYAP1R1, ADGRL3, ALK, AMER3, ANK2, AP3B2, APLP1, ARNT2, ASIC4, ASPHD1, ASTN1, ASXL3, ATCAY, B4GALNT1, BEX1, C14orf132, C1QL1, CACNA1B, CACNA2D1, CACNG4, CADM3, CADPS, CAMK2B, CAMK2N2, CAMKV, CCND1, CDH2, CDK5R2, CDR2L, CELF3, CELF4, CHGA, CHGB, CHRNA3, CHRNB4, CLSTN2, CNGB1, CNTFR, CNTN1, CPE, CPLX2, CPT1C, CRMP1, CSRNP3, CTNNA2, CTNND2, CTXN1, CXXC4, DBH, DCLK1, DCX, DDC, DOC2B, DPP6, DPYSL3, DPYSL5, DQX1, DZIP1, EEF1A2, EFNB3, ELAVL2, ELAVL3, ELAVL4, FAIM2, FAM163A, FAXC, FBLL1, FEV, FGF13, FMN2, FRRS1L, GABRB3, GALNT16, GAP43, GDAP1L1, GJC1, GRIA2, GRIK2, GRM8, HAND2, HMX1, HOXD3, HOXD8, IGFBPL1, IL17RD, INA, INSM2, ISL1, JPH4, KCNB1, KCNK3, KCNQ2, KIF1A, KIF5A, KIF5C, L1CAM, LHFPL4, LRCH2, MAB21L1, MAB21L2, MAOA, MAP1B, MAP2, MAP6, MAPK4, MAPK8IP2, MAPT, MARCHF11, MARCHF4, MARK1, MAST1, MEIS3, MSI1, MYT1L, NACAD, NALF1, NEFM, NES, NFASC, NKAIN1, NMNAT2, NOL4, NOVA2, NRSN1, NSG2, NXPH1, NYAP1, OGDHL, ONECUT2, PAK3, PARVA, PCDH17, PCDHB14, PCDHGC4, PCLO, PCSK1N, PEG3, PGBD5, PHACTR3, PHF21B, PHOX2A, PHOX2B, PHYHIPL, PLPPR4, PNMA2, PRAME, PRPH, PRR36, PTN, PURG, RAB3C, RBFOX2, RBP1, REEP1, REEP2, RGS4, RIMS4, RND2, RUNX1T1, SCG2, SCG3, SEMA6D, SEPTIN3, SERTAD4, SEZ6L2, SHC2, SLC18A3, SLC29A4, SLC6A15, SLC6A2, SLC7A14, SLIT3, SNAP25, SNAP91, SORBS2, SORCS1, SOX11, SPOCK1, SPSB4, SRRM3, SRRM4, ST8SIA2, ST8SIA3, STMN2, STMN4, SULT4A1, SVOP, SYN3, SYT1, SYT13, SYT14, SYT4, SYT7, TACC2, TAGLN3, TBX2, TCEAL2, TCEAL5, TCEAL7, TEAD1, TENM3, TLX2, TMEM130, TMEM145, TMEM151A, TMEM151B, TMEM178B, TMEM35A, TMEM59L, TMSB15A, TRIM67, TTBK1, TUB, TUBB2B, TUSC3, UCHL1, UNC13A, UNC79, UNC80, VSTM2A, VSTM2L, XKR7

Column: IJC-142-297-s010.xlsx-Sheet1-Gene
Caption: Supporting Information Table 6  Click here for additional data file
Genes (226): ACTL6B, ADCY1, ADCYAP1R1, ADGRL3, ALK, AMER3, ANK2, AP3B2, APLP1, ARNT2, ASIC4, ASPHD1, ASTN1, ASXL3, ATCAY, B4GALNT1, BEX1, C14orf132, C1QL1, CACNA1B, CACNA2D1, CACNG4, CADM3, CADPS, CAMK2B, CAMK2N2, CAMKV, CCND1, CDH2, CDK5R2, CDR2L, CELF3, CELF4, CHGA, CHGB, CHRNA3, CHRNB4, CLSTN2, CNGB1, CNTFR, CNTN1, CPE, CPLX2, CPT1C, CRMP1, CSRNP3, CTNNA2, CTNND2, CTXN1, CXXC4, DBH, DCLK1, DCX, DDC, DOC2B, DPP6, DPYSL3, DPYSL5, DQX1, DZIP1, EEF1A2, EFNB3, ELAVL2, ELAVL3, ELAVL4, FAIM2, FAM163A, FAXC, FBLL1, FEV, FGF13, FMN2, FRRS1L, GABRB3, GALNT16, GAP43, GDAP1L1, GJC1, GRIA2, GRIK2, GRM8, HAND2, HMX1, HOXD3, HOXD8, IGFBPL1, IL17RD, INA, INSM2, ISL1, JPH4, KCNB1, KCNK3, KCNQ2, KIF1A, KIF5A, KIF5C, L1CAM, LHFPL4, LRCH2, MAB21L1, MAB21L2, MAOA, MAP1B, MAP2, MAP6, MAPK4, MAPK8IP2, MAPT, MARCHF11, MARCHF4, MARK1, MAST1, MEIS3, MSI1, MYT1L, NACAD, NALF1, NEFL, NEFM, NES, NFASC, NKAIN1, NMNAT2, NOL4, NOVA2, NRSN1, NSG2, NXPH1, NYAP1, OGDHL, ONECUT2, PAK3, PARVA, PCDH17, PCDHB14, PCDHGC4, PCLO, PCSK1N, PEG3, PGBD5, PHACTR3, PHF21B, PHOX2A, PHOX2B, PHYHIPL, PLPPR4, PNMA2, PRAME, PRPH, PTN, PURG, RAB3C, RBFOX2, RBP1, REEP1, REEP2, RGS4, RIMS4, RND2, RUNX1T1, SCG2, SCG3, SCRT1, SEMA6D, SEPTIN3, SERTAD4, SEZ6L2, SHC2, SLC18A3, SLC29A4, SLC6A15, SLC6A2, SLC7A14, SLIT3, SNAP25, SNAP91, SORBS2, SORCS1, SOX11, SPOCK1, SPSB4, SRCIN1, SRRM3, SRRM4, ST8SIA2, ST8SIA3, STMN2, STMN4, SULT4A1, SVOP, SYN3, SYT1, SYT13, SYT14, SYT4, SYT7, TACC2, TAGLN3, TBX2, TCEAL2, TCEAL5, TCEAL7, TEAD1, TENM3, TLX2, TMEM130, TMEM145, TMEM151A, TMEM151B, TMEM178B, TMEM35A, TMEM59L, TMSB15A, TRIM67, TTBK1, TUB, TUBB2B, TUSC3, UCHL1, UNC13A, UNC79, UNC80, VSTM2A, VSTM2L, XKR7

Column: IJC-142-297-s015.xlsx-Sheet1-Ensembl
Caption: Supporting Information Table 11  Click here for additional data file
Genes (96): ADAMTS10, AGRN, AHRR, AKAP17A, ALKBH7, ALMS1, ALOX15, ANAPC2, ANKRD24, ANKRD42, ARRDC2, BBC3, CACNG7, CADM4, CAMP, CBR4, COL18A1, COL4A2, CSF3, CSNK1G2, CTCFL, DDAH2, DPEP3, ELOB, EN1, EPX, FBXW5, FLYWCH1, GPX4, GRAMD1A, HBA1, HBA2, HBB, HEATR1, ICAM5, IFI27, IMPACT, KIAA1328, LRATD1, MAP10, MCM8, MRPL41, MVD, NECTIN2, NEUROG2, NICOL1, NOP53, NOTCH1, NUBP2, NUDT16L1, NUP155, OAZ1, PAXX, PER3, PGGHG, PKIB, PLCXD3, PLPPR3, POLK, POLR2E, POLRMT, PRG3, PXDNL, RAC3, RNF126, RO60, RPL18, RPS19, RPUSD1, SDF2L1, SIRT6, SLC25A41, SLC39A3, SLC66A2, SLC7A11, SMC6, SSX1, STK11, TDRD12, TELO2, THBS3, TMEM160, TMEM200B, TMEM259, TMPRSS15, TNK2, TOR1AIP2, TRIP10, TRIR, VPS13A, VPS28, WDR41, ZFAND2B, ZNF414, ZNF428, ZNF444

Column: IJC-142-297-s015.xlsx-Sheet1-Gene
Caption: Supporting Information Table 11  Click here for additional data file
Genes (97): ADAMTS10, AGRN, AHRR, AKAP17A, ALKBH7, ALMS1, ALOX15, ANAPC2, ANKRD24, ANKRD42, ARRDC2, BBC3, CACNG7, CADM4, CAMP, CBR4, COL18A1, COL4A2, CSF3, CSNK1G2, CTCFL, DDAH2, DPEP3, ELOB, EN1, EPX, FBXW5, FLYWCH1, GPX4, GRAMD1A, HBA1, HBA2, HBB, HEATR1, ICAM5, IFI27, IMPACT, KIAA1328, LRATD1, MAP10, MCM8, MRPL41, MVD, NECTIN2, NEUROG2, NICOL1, NOP53, NOTCH1, NUBP2, NUDT16L1, NUP155, OAZ1, PAXX, PER3, PGGHG, PKIB, PLCXD3, PLPPR3, POLK, POLR2E, POLRMT, PRG3, PXDNL, RAC3, RNF126, RO60, RPL18, RPS19, RPUSD1, SDF2L1, SIRT6, SLC25A41, SLC39A3, SLC66A2, SLC7A11, SMC6, SSX1, STK11, TDRD12, TELO2, THBS3, TMEM160, TMEM200B, TMEM259, TMPRSS15, TNK2, TOR1AIP2, TPTE, TRIP10, TRIR, VPS13A, VPS28, WDR41, ZFAND2B, ZNF414, ZNF428, ZNF444

Column: IJC-142-297-s016.xlsx-Sheet1-Unnamed_0
Caption: Supporting Information Table 12  Click here for additional data file
Genes (30): ADAMTS10, ALKBH7, ANKRD24, ARRDC2, BBC3, CACNG7, CADM4, CSNK1G2, GPX4, GRAMD1A, ICAM5, NECTIN2, NOP53, OAZ1, PLPPR3, POLR2E, POLRMT, RNF126, RPL18, RPS19, SIRT6, SLC25A41, SLC39A3, STK11, TMEM160, TMEM259, TRIP10, TRIR, ZNF414, ZNF428
